Source: Rummagene, which extracts columns of genes from supplementary tables. Genes are given as human symbols even where the study used another organism, and not in the table's order.

Genes (5): CAMP CP ERN1 PSAP TF
Column: 109_2023_2361_MOESM5_ESM.docx-0-Enriched_proteins
Caption: CP and TF. The KEGG and Reactome pathway analysis results are shown in Tables **S5**  Supplementary file5 (DOCX 17 KB)

Genes (14): APMAP C5 C9 CFD CRTAC1 ERN1 F9 HP IGFBP2 IGFBP6 KRT10 MASP2 SERPING1 VWF
Column: 109_2023_Article_2361.nxml--Gene_symbol
Caption: ratio below 0.667 was considered downregulation. Compared with the HCs, the pSS groups presented **2**  The upregulated DEPs between the plasma exosomes of pSS patients and HCsAPMAPVWFSERPING1CFDIGHV2-26IGFBP6KRT10C9ERN1IGFBP2CRTAC1HPIGHV3-64DIGKV1-8F9MASP2C5

Genes (5): CP F9 PSAP SFPQ VWF
Column: 109_2023_2361_MOESM6_ESM.docx-0-Enriched_proteins_1
Caption: TF. The KEGG and Reactome pathway analysis results are shown in Tables S5 and **S6**  Supplementary file6 (DOCX 17 KB)

Paper: PMC10560162
